Paper: PMC12220441
Gene lists read by software from the paper's tables and supplementary files (Rummagene). Names were converted to human gene symbols, whatever the organism studied; row order is not kept.

Column: 13000_2025_1675_MOESM2_ESM.docx-1-NMDA
Genes (5): TIMM23, MAP1LC3A, PINK1, GAPDH, SHMT2
